Paper: PMC12721125 (part 130 of 164)
Source: Rummagene, which extracts columns of genes from supplementary tables. Genes are given as human symbols even where the study used another organism, and not in the table's order.

Column: peerj-13-20467-s006.xlsx-c5_go_v2023_2_Hs_symbols-Unnamed_687
Genes (227): MAP2K7, PTPN22, NR1H3, SLF2, ROBO2, KDM2B, IGSF10, SIRT2, HIP1, NR2F2, PPEF2, SPRY2, IFNG, NKAP, IDNK, TDRD1, ORC4, STXBP1, MYO9B, IFIT2, RNF220, SERPINF1, PATL1, TGFBR1, RABGEF1, GTF2H2C, HMGA2, VAV3, PSMD14, SMARCD2, NPHP3, PPP2R3C, KEAP1, MAP1S, PLEKHH2, MYL12B, HEXB, MICAL2, RNF19A, TSC2, NFYB, PRKAA2, SPAG9, SLC8A2, NDUFA10, SOX10, SELENOP, PRNP, P2RY1, USF3, MIOS, SALL4, OXSM, ZDHHC15, SCIN, PDF, MECP2, OR1L3, SCYL1, PRELID1, PURB, SNAI1, SNX1, PIK3CD, PIGG, RPL28, NTM, PRKN, GBP3, PLEKHA8, KCNQ5, IL2, IMMP1L, IFI35, LIG4, SNCA, PITX2, REN, RASIP1, KRTAP13-2, MITF, PSMA5, PML, ITGA3, LAPTM5, PYGO1, VPS18, KRT9, SMC6, PTGDR, TNNC2, TGFBR3L, KHDC3L, MAP2K1, RAB7B, SOCS5, IL1A, PLP1, MYC, SYN1, SLC34A1, VAV1, VEGFD, RAET1G, MEDAG, PRKCZ, PTPN14, PIKFYVE, MAP3K13, RBMY1B, OR6C75, SELENOM, TNFRSF14, TIMM8A, MSN, PBX1, STEAP4, UBXN4, IL6R, GPRASP3, HNRNPK, TMEM79, KIF14, RAB9A, NSMCE2, STOML2, RAB21, HAP1, HES1, PLCB1, UPB1, SULT4A1, TTBK1, RANGAP1, TOM1L1, PIGL, LLGL1, HDAC5, PTN, SIAE, RGS5, SGIP1, RARA, NR2E3, RRAGA, RPS8, STMN1, MAP3K5, SH2B2, RASA1, CIMIP4, SGCB, MIDEAS, WNT5A, IGFBP7, SLC7A5, MAPRE1, TNFRSF11A, PITHD1, SOD1, HMOX1, FOXK1, KAT6B, SLC9A5, YBX3, GDF6, PDIA5, KIFC1, NPHP4, RBX1, SPTBN4, UQCRFS1, TRIML2, IRF9, NONO, SNTA1, LHX8, TEX15, KCNK1, NPAS2, NEK11, HSP90AA1, SSU72L5, IGFBP2, NPRL2, ITPR3, NEU1, GUCY2C, PROX1, SH3BP1, NLRX1, TCTN1, HSBP1, KIAA0753, MMP9, RAB17, PDE6H, XBP1, MEIKIN, MRPL50, TRIM52, TRPA1, SPI1, SPTSSA, PCDHGC4, HLA-DRB1, PUM2, MPL, USP33, RUFY3, SPRY1, KIT, STYXL1, IL6, HFE, KCNN1, SON, STX8, OPRPN, MICOS10-NBL1, RAPGEF3, HAUS3, PSG4, KLF12, ZDHHC21, OR6J1, RPS20

Column: peerj-13-20467-s006.xlsx-c5_go_v2023_2_Hs_symbols-Unnamed_688
Genes (224): TNFRSF18, KRTAP13-3, SDCCAG8, TIE1, PRKD1, TMIGD1, PIP4P1, IFNK, SGCD, HDAC6, SVBP, PSMB1, SSU72L6, TSKU, SUFU, MAP3K7, NPAS3, IL20, PYGO2, SPTSSB, SMCR8, GUCY2D, LMTK2, RPUSD1, IFIT3, RPL29, SATB1, NEK2, SPART, MR1, TFAP2D, FOXK2, MAPT, NPRL3, NOTCH1, SLFN11, HFE, MRPL51, NFYC, LILRB1, RRAGC, HSBP1L1, KIF17, RAB9B, VEZF1, OR1L4, GDNF, PLEKHM2, MAP2, PTPN6, RAB21, SOD1, P2RY12, NMI, SMARCD3, USF1, PDHA1, KIAA1614, PPIA, SNCAIP, UBXN6, PCDHGC5, RAB23, PSG5, KCTD12, VSIG4, HMGB1, KEL, IL1B, HAUS4, TOM1L2, YY1, SUPT6H, PIGM, TRIP4, TGFBR2, SLC9A6, STOX1, RNF19B, TRIM54, HLA-A, RAB1B, HNRNPA0, PRTG, USP36, PRLR, PTEN, KCNN2, ZDHHC22, IFIT5, SLC34A2, PTPN2, IL6ST, KDR, RUNX1, SNX9, PUS7, RAF1, IL1A, SH3RF1, USH2A, GTF2H2C_2, MIXL1, NR1H4, TWF1, PODXL, MIER1, HES2, REST, RPS21, PDIA6, TNFRSF13C, SH3BP1, OR10A2, SLFN12, RGS6, MIEN1, SELL, MMUT, RBMY1D, SETX, HGF, SPG11, SOX2, RAP1A, NR2F6, IRX3, LAT, PLCB2, TDRD12, NSMCE3, OR6K2, PTGER1, ROPN1, MED1, NPM2, HLA-G, RARG, MYCN, NDUFA11, SKOR1, LHX9, NAMPT, PIK3CG, PIGH, MTA1, TPD52, SCUBE3, PRKAA1, IDO1, NEU2, SNX10, PATL2, MEF2C, ORC5, PLP2, VAV2, MNMIP1, IMMP2L, P2RX7, SUMF1, OR6C76, STXBP1, GPX1, KIAA0319, RNF223, SUPV3L1, RXRA, PSME4, ITGA6, P4HB, TGFB1, SYNDIG1, NTN1, SPRY3, IGSF9, SPMIP11, SLC9B2, WRAP53, SRC, SELENOT, PDGFA, SOD2, PTPN11, TRPC1, TIMM8B, MAP3K1, RDX, MAP2K2, SNAI2, MAP3K4, HOMER1, MITF, RB1, RABGGTA, LARGE1, PRC1, XRN1, SPIB, PLPP4, NKG7, PBX2, KLF4, KCNK2, KLF13, WDR24, RCHY1, NPHS1, MEIOB, PITX3, GBP4, KIFC2, MYL2, HAPLN4, IZUMO1, ILK, PRKAR1A, ZFYVE27, SPRY2, KCNA1, PKD1, RARA, RABGEF1, SLCO3A1

Column: peerj-13-20467-s006.xlsx-c5_go_v2023_2_Hs_symbols-Unnamed_689
Genes (224): LIF, PTGER2, RARRES2, SMARCA5, GFRA1, TPM4, MAP4K2, RRP7A, PTGES3, WAS, HGS, KIFC3, RETN, PKP1, SMARCA1, TIMM9, SHC1, WWTR1, SMURF2, OR1L6, SATB2, ZBED6, MARVELD2, KIF18A, SPHK2, PYGO1, RGS7, SH3BP4, NR0B1, LARP7, SH3KBP1, PRKD1, SUOX, SUN2, PBX3, PRDM14, ZDHHC23, SLFN13, POFUT1, TDRD5, HP, RNF225, SPATA2, RAB29, MKX, HAUS5, SV2A, KCNN3, HBP1, MRC1, YWHAG, TRIT1, PRPF8, NR4A3, TJP2, SYNE1, TWF2, SNW1, MYL3, PIGK, MRPL52, NHLH1, PRKAA2, MEGF8, NMT1, PAK1, GUCY2F, IFNB1, UBXN7, SMARCE1, HMGB1, TNFRSF14, PKD1, NR3C1, MIER2, RBBP7, RAC1, SNX11, RABEP1, SFMBT1, PRKD2, PSEN1, TRIM55, QKI, PLCB3, IFNL1, PPM1E, LAT2, STXBP2, NPC1, TGFB3, RNF20, KLRC4-KLRK1, OR10A3, PIGN, PSG6, IHH, UQCRH, MTAP, IMPACT, WDSUB1, TGFBR3, NSMCE4A, HSF1, SORL1, TSPO, NKX2-3, KLF14, MRE11, USF2, SYNGAP1, TNFRSF1A, TOPBP1, FOXO1, KCTD16, SORBS1, HOMER2, NPM2, ROPN1B, SPIC, PCIF1, IMMT, IL21, SRPRB, ZMYND10, OR6F1, HIF1A, HDAC9, TIAL1, RBMY1E, SP100, PML, SQLE, SWAP70, SYDE1, HES3, PIP4P2, NTN3, SNCB, PCK1, MAP2K1, RPUSD2, PTGS2, VHL, PTPN6, MKKS, SEPTIN1, KRTAP13-4, SGPL1, RYK, MEF2C, IRX6, NEK6, RBBP8, RAP1GAP, NPAS4, TRPC3, RPS23, PADI2, NDUFA12, KIF11, PDZD8, OR6K3, ORC6, PIK3R5, RABGGTB, KCNA10, LILRB2, RAB3GAP1, NBL1, SLC9A7, JAGN1, SELP, SNAI3, MAP2K4, VAV3, STAT3, PDGFB, LMTK3, NEU3, GBP5, SLIT1, IL7, NR4A1, ITGAV, KCNK4, KHDC1, RYR2, KHDC3L, PAH, GTF2H3, HLA-B, SPRY4, GRAMD4, NRG1, IFIT5, IL1RAP, MAP3K10, REV3L, MAP3K5, PSMB7, SPRY3, VASN, MYD88, HMGN1, REXO2, RPL3, SDCBP, SPATA18, MEIOC, PLK1, KIF14, IL1B, MLST8, PDHA2, IDO2, TMEM107, TMOD1, UVRAG, PTPRC, MIF, PLP2, SLC34A3, SLC12A2

Column: peerj-13-20467-s006.xlsx-c5_go_v2023_2_Hs_symbols-Unnamed_690
Genes (225): SNX12, VEGFA, SYNPO, SNAI2, IL1RAPL1, KIFAP3, SNRPB, PKP3, PIK3R6, KCNK6, HPX, HHEX, PRKD3, IL22RA2, MAP3K7, NCF1, PIGL, SURF1, HLA-C, HMGN2, GUF1, GREM1, SLC9A8, FPGS, IKBKE, RASGRP1, RPS24, SYDE2, NR4A2, RAP1GAP2, UXS1, SREBF1, XPR1, ITGB1, PAFAH1B1, TNFRSF18, TNRC6A, ZBTB7B, NRG3, PDGFC, JKAMP, RAD21, MAPK1, MRNIP, PKD2, MIER3, IQCN, VPS4B, TNFSF11, PPARG, MTHFS, SH3GL1, RBFOX2, ISL1, XRCC1, SORBS3, PTGIS, NSD2, RGS8, PPM1F, MAP3K11, OR1L8, NDUFA13, NPLOC4, LCN6, RGP1, TDRD6, PTPRD, SFRP1, TK1, PLSCR1, IL15RA, INPP5F, RAB38, SMARCA2, TP53, OR6K6, PTPN9, MIXL1, NMT2, ROPN1L, SHANK1, HSF2BP, GFRA3, KCTD8, MRC2, OR6J1, GTF2H4, SH2D2A, KLRK1, PSMC2, PIGO, SLC12A5, MRPL53, TLCD1, STAU2, MYL4, MAP2K2, IL1RN, OR10A4, LIMK1, PTK2B, UBXN8, MESP1, STH, KIF20A, RABIF, TRPC4, PTBP1, PIP5K1C, HOMER3, NHLH2, S100A10, KIZ, SEPTIN2, SRD5A1, TPO, TMEM138, SEPTIN14, NPR2, PCSK1, TYR, HMGCR, IFNL1, PTGER3, SLIT2, RHO, NTN4, SOD2, MLXIPL, MLX, SMPD1, MIIP, WSB1, TRIM56, LILRB3, PRKCA, RBMY1F, PRKDC, KHDC1L, PDHB, HES1, SPRY4, SYF2, MASTL, KCNN4, SYK, SP140, WDR1, SERINC5, RABEP2, PBX4, RPL30, NPM1, HCAR2, TTBK2, RAB3A, PTK2, ZMYND8, SLC35G1, MLKL, MYH9, SPATA19, VDAC1, NLRC3, IL7R, ZBTB18, KRTAP15-1, PLCB4, MMP14, PANK2, NEU4, RAC3, MEF2D, MAP2K6, TRPS1, TGFBR3L, SNCG, PDCD1LG2, KCNA2, PLS1, GBP6, MEIOSIN, SRC, SOS1, SPHK1, RRS1, KLF15, RBL1, TREM2, STXBP3, SNCA, PAK2, RFX3, KIF14, HIPK2, IDS, SHOC2, LBP, HES4, RAB7B, HAUS6, VAX1, PSG7, NUBP1, S100A8, RPUSD3, ZDHHC24, PRICKLE1, NR2C2, SYNGAP1, RNF227, SLFN14, LOXHD1, RNF213, NEK7, TGFBR2, TNF, IFITM1, PEDS1, SPNS1, PMPCB, SEMA4D, RAB3GAP2, IFNL2

Column: peerj-13-20467-s006.xlsx-c5_go_v2023_2_Hs_symbols-Unnamed_691
Genes (232): SLITRK1, PDGFD, MSH2, NRP1, ROR2, KIF14, TDRD7, MKKS, ZNF296, KIT, PRKDC, GBP7, PCSK1N, RPL31, SLC36A1, NTNG1, SNW1, SHB, SOS2, SH3GL2, KLF16, NUF2, OAS1, ZCCHC3, IL36R, ZBTB42, IFT172, LPAR1, IDUA, HSP90AB1, PTGER4, IL23A, XRCC5, RACGAP1, IREB2, PLEKHF1, TRIM58, UBE2I, HES5, PTK2B, SIK2, SP3, WNT5A, NPM1, INPP5J, GFUS, SNX13, PTPRJ, PTPRM, PLS3, ISL2, SLC17A8, SERPINA1, SYK, OR1M1, RFX6, MEGF10, SREBF2, RAB8A, SYNPO2L, MMP2, SEMA5A, MMP12, KIFAP3, SGPL1, PLCD1, KIF20B, MAP3K12, VSTM4, PLCB1, SOCS1, LDHC, SOX4, TMEM17, NOD1, JPH1, MYL5, TGFBRAP1, PEMT, TNFRSF4, RAET1G, LIN28A, HMGN3, TNFRSF1A, SMYD3, METRN, RBP4, RPUSD4, RABL3, TK2, PIGM, MRPL54, SLX1A, RNF215, RAB3IP, KIF1A, S100A9, KIF18A, SFI1, NR4A3, SRD5A2, SPG7, ITGB1BP1, STXBP4, TREML4, RHBDD2, ILDR2, RECQL5, GUK1, TACC1, RACK1, PSMC3, TP53BP1, SNPH, SLC9A9, PRKCD, PIM1, MMD, PDE5A, SYN1, RABEPK, NIPBL, MINK1, HGF, SNRPD1, TANC1, PPP1CA, PTCH1, KNG1, NFKB1, PAFAH1B2, HHIP, NR2F2, KLC1, MELK, S100A8, VEGFA, TTF2, HLA-DPA1, RBM14, HCN2, PPIF, PSG8, PAQR3, OR6K2, PROX1, SPATC1L, STIM1, IL10, NEK9, TH, HJV, SEPTIN4, NR1D1, MRGPRD, HRAS, TBXAS1, RHOA, ZDHHC13, PTGS2, FPGT, WWP1, IL4, NLRP3, RBL2, HAUS7, VAPA, TTK, IFITM2, GRIA4, RBMY1J, PAAF1, MAP2K7, RNF25, KCNMA1, LDLR, IFNL3, RGS9, PAPSS1, MAP6, PIGP, MLXIP, HSP90AA1, VHL, NRXN1, KCNQ1, TRPC4AP, KCNA3, OR6M1, RPS25, SHANK3, HPCA, VIPAS39, TNFSF15, NPTN, PPP1R14D, PTMS, MAPK12, UCHL1, PLSCR2, TNRC6B, NDUFA2, OR10A5, RAP1GDS1, MTM1, SYVN1, SRC, MAP4K2, MYLK2, SMARCA4, PCGF2, SRCIN1, GTF2H5, SPI1, SCRT1, TPT1, SPPL2A, TLCD2, STRAP, IL1B, PTPRG, PON3, PRKAA1, KRTAP16-1, HMOX1, ZDHHC3, MCHR1, RTN4, RAG1, PKD1, LILRB4, PDHX

Column: peerj-13-20467-s006.xlsx-c5_go_v2023_2_Hs_symbols-Unnamed_692
Genes (223): PCSK2, SPINK5, PKD2, RALA, KCNMB1, MAP3K13, XBP1, OR6K3, ZEB1, NGLY1, RELA, SRD5A3, IL1RAPL1, STYX, NSMAF, TANK, GRID2, OAS3, NR6A1, KIT, STMN1, NOD2, IRF3, NUMA1, FSHB, SHC1, SEMA7A, SIRT1, SH3GL3, TACR1, MTOR, TRPC5, PIM2, OR6N1, NPPC, MMP3, LLGL1, PTK2B, PAFAH1B3, TUBB4A, TREX1, SMAD4, GIPC1, PTPRC, LIMK1, WARS1, RHEB, SAE1, SEPTIN5, SLC9B1, RBM46, SYT1, VIM, MAPK1, RAB5A, SHH, HPS4, MSH3, KLF4, SP100, HIF1A, PPP3CA, RAPGEF1, TUT4, SOCS5, PPIF, MEPCE, SRF, TIPARP, PRRC2C, IGF1, PTEN, MEGF11, NR4A3, HRG, ITPR1, VLDLR, KLC2, PIGN, RRAGC, XRCC6, SHB, RABGAP1L, INAVA, TMEM216, SNRPD2, TRIM59, OR10A6, SRI, MAP6D1, PDGFRA, KSR1, LDOC1, TMCC1, SSTR4, RUVBL2, PTK6, POF1B, SPPL2B, KITLG, TDRD9, TACC2, NDUFA3, TPR, TKFC, LDLRAD3, LPAR3, KRTAP17-1, UBQLN1, SLC36A2, NEUROG1, SLX1B, HAUS8, HES6, ZNF365, PDCD4, INPP5K, GXYLT1, PLP1, ROS1, HK1, PLSCR3, NLRP5, TNFRSF9, SORBS3, PRKG1, RAG2, SUGP1, METRNL, UCHL3, SNX14, MAP3K10, PTPRJ, JPH2, RNF26, MKS1, RAD1, ITGA6, PTPRO, IL23R, SPECC1, PDK1, PPP1R15A, MAPK3, RPL32, MMP28, GTPBP1, TANC2, TNRC6C, SNCA, PSG9, PIGQ, SPHK2, RBPJ, GCDH, TGIF1, RAB9A, HLA-DPB1, WWP2, PLEKHN1, TNFSF18, PARD3, MMD2, PTPRS, HMGN4, PLCE1, PABPC1, SOX4, MYOCD, IL12A, PEX16, IFI16, SLC18A2, SPAG5, IFNL4, MRPL55, VEGFC, NRXN2, KCNQ2, TAB1, RPS26, S100B, KIF3A, KLF17, PTGES, RHOB, RACGAP1, IFITM3, NR1D2, PAPSS2, TDO2, HACL2, TNMD, RGCC, PSMD1, KCNA4, SFR1, VAPB, HCN4, SERPINA3, RARA, OR1N1, RIC1, SCRT2, PRKCG, NR1H2, RNF216, IL1RN, MEGF8, SMARCA5, HNRNPK, NTNG2, ZDHHC7, PPP1R16B, KIF1B, MYL6B, KIF18B, NKRF, MLXIPL, RBM47, PRKAA2, MRGPRE, ZDHHC4

Column: peerj-13-20467-s006.xlsx-c5_go_v2023_2_Hs_symbols-Unnamed_693
Genes (222): NMI, TUT7, SOX1, VIP, MFF, SRY, PTPN1, NSMCE3, TAOK2, TOLLIP, HK2, SGO1, PPP3R1, SLC36A3, HMGN5, SPIRE1, TH, IMPA1, STK38, PLIN5, SLC1A1, IL2, OR6N2, TMEM218, RABGAP1L, HRAS, KLF2, RPS27, PTPRS, METTL13, WARS2, LEP, PIGS, VEGFA, REN, MEN1, PRKG2, PPP3CA, SHCBP1L, MMP9, MSH6, NR5A2, SUFU, TLK1, KIF19, ZDHHC5, SREBF1, TDRKH, COXFA4, PDK2, STK25, UBQLN4, NUP62, MRGPRF, SMARCAD1, FTCD, IFNA1, HBP1, ITGA8, PTP4A3, PDE6C, RHEBL1, SERPINB3, SHH, HLA-DQA1, PAF1, PRKCZ, KLF10, MTRR, NCF2, XIAP, RALBP1, MMP7, NONO, ZEB1, NRDC, MAPK7, TWF1, XCL1, SMG6, LIN28A, NUCB1, RAB7A, ING5, PCSK4, RCC1, SOCS6, PRKCH, LAMP3, SNX9, RABGEF1, POLB, GUCY1A1, RCC2, PDGFRB, IL12B, OR10A7, SPATA18, KCNA5, PTTG1, SPECC1L, RAG1, S1PR1, ITPRIP, OR1N2, YWHAG, SOX9, SERPINA4, TMCO1, OR6K6, NME1, HLA-DRB1, PPP3CB, PLSCR4, MYL7, PUM1, GJA1, RPL34, SNX15, NRARP, VHL, TECR, MME, SERGEF, MAP3K11, OASL, PLPP3, RICTOR, RASGRP1, PLCG1, MRPL57, PIGO, SAR1A, RAPGEF2, HES7, LRFN3, IL24, GXYLT2, TNIK, ZFHX3, RRP1, TRIM6, TP53, KLC3, MAPK1, PINK1, MAPK3, MMS19, RNF31, SMAD7, KRTAP19-1, JPH3, SPN, RHOG, MMRN2, LDLRAP1, RYR2, IFNB1, IFNW1, PDIA2, PARK7, PARD6A, NKX2-1, PPP1R15B, PKP1, MAP3K20, NF2, TRADD, PTGFRN, HCRT, ZNF804A, GCH1, TACC3, KCNMB2, RHBDD3, IGF1R, SNRPD3, INPPL1, REG3G, HIPK2, TAX1BP3, NPR2, SPPL2C, RNF217, KITLG, VPS28, RARA, TRPM2, NR1H2, SVIL, PSEN1, SORCS2, PTGR3, KCNQ3, PGAP1, SUGP2, KIF3B, KLHDC1, SLC9B2, MEIS1, SCX, TRPC6, SHROOM1, RPL10L, HOMER2, IRGM, LLPH, PSMD11, MYOM1, TMEM108, TPRA1, PTPRK, NTRK1, SKP2, GRIK2, PTGFR, PANK1, HRH1, UCHL5, TARM1, RAD21, SH3KBP1

Column: peerj-13-20467-s006.xlsx-c5_go_v2023_2_Hs_symbols-Unnamed_694
Genes (224): HLCS, RHBDF1, PANK3, YES1, WEE2, SUPT6H, PLSCR5, RCC2, UBA5, SQSTM1, MAPK8IP1, TMED10, RCL1, SYBU, MAP3K21, MIIP, PGAP2, SLC10A1, ISCA1, PDGFA, NQO1, IL3, UBR5, TP63, PPP3CB, SMARCAL1, TECRL, MMP12, KIF5A, PLCG2, MNAT1, SNX16, HCRTR1, HSP90AB1, IMPA2, NR1H3, WASF2, MMP9, RPS27A, NRG1, GCK, GRIN2A, LINGO2, RAG2, RAMP2, RPL39L, PTPRC, PRM3, MNDA, SOX12, FUCA1, SORCS3, HCFC1, RAC1, IFNG, PPARG, STK39, LRIG2, HNF4A, PTPN1, PIGT, MVB12A, SHISA6, IVNS1ABP, PTEN, IL12RB1, PURA, TMEM231, SAR1B, TBC1D1, TBC1D10C, PTH, ZDHHC6, REST, SOX10, IL33, MYL9, SHH, VIL1, TBCD, IGF2, SLC38A5, SIRT2, MNT, COXFA4L2, SREBF2, HIVEP1, LEPR, PDGFRL, REL, SALL1, MRGPRG, RHOA, PIP4P1, TRPM4, TAX1BP1, SMAP1, TRIM60, PTGIR, TRPC7, PIGP, PRKCI, IFNA10, UFD1, TWF2, MAP3K20, RBM47, SPOP, PAGR1, KCNMB3, PTPN11, OR6P1, SUMO1, RNF25, PUM2, ZFP36L1, GK2, MZB1, RPL35, KLF3, NUPR1, STK3, PLXDC1, NME2, PARK7, OR6M1, RING1, SLC1A3, HESX1, KCNA6, HOMER3, KLC4, TLK2, SIRT1, SEBOX, IGF1, SNRPE, MICOS10-NBL1, NSMF, PPP1R16B, YKT6, SERP1, IL20RB, SOX4, MEIS2, OCSTAMP, SPATA22, NOP53, PDIA3, SERPINE1, OR10AC1, KRTAP19-2, TRIM71, NUCB2, PLK1, ITGB1BP1, TMEM14B, PRCP, THBS1, TNK2, SHROOM2, LAMTOR5, KLHDC10, ZFP36, PCSK5, RAPGEF3, HRC, HK3, VPS33B, RAC2, HLA-DQA2, SAE1, JPH4, KIF20A, KLF13, NTRK2, MAPK14, RRP12, RHOU, SRC, PRKX, PTPRM, SLC9C1, PSMD12, NRARP, MITF, SP3, TPX2, TAF10, GZMB, PPP3CC, MET, NOD2, LMO4, NFRKB, PARS2, MAPK8, LEP, NCF4, ST18, INHA, MST1R, SMPD1, VPS13C, SPIRE1, SPNS1, INS, RABEP2, PLA1A, PDK3, RARB, PTPRZ1, SERPINA5, GUCY1A2, RAD21L1, TRAF1, NKX2-2, SYT17, HRH4, RNF34, KCNQ4, KLF11, MRPL58, TDRP

Column: peerj-13-20467-s006.xlsx-c5_go_v2023_2_Hs_symbols-Unnamed_695
Genes (216): SQOR, MVB12B, HDAC3, HLA-DQB1, PIGQ, PDGFC, GRINA, SUPV3L1, MIEF1, PRSS55, OR1Q1, RCN2, MNX1, HEY1, PWWP3A, LINGO4, NOS3, MORC3, SYNC, STAP1, INHBA, PCSK6, TMX2, NRP1, PIGU, PTPN11, RABGAP1, ZDHHC7, OR6Q1, ZNF106, PARP11, KCNQ5, PLXNA1, TREX1, KLHDC2, MRGPRX1, SPG11, VPS25, HSF1, IL12RB2, TRAF2, MEIS3, STK38, PDK4, RHBDF2, SPDYA, HRH3, TBX5, TBC1D14, STMN1, PARP14, PDLIM1, SRC, SAMM50, TRPM1, SALL4, SPIRE2, TTN, NKX2-3, MFRP, NCKAP1L, PTPRO, RMND5A, TMED2, UBR1, PTPN2, ZBTB1, TBC1D10A, WNT1, SLC9C2, PPP3CC, PTK2B, HMGB1, HEMK2, SIRT6, RAB10, HPSE, TET1, RRP15, RFTN1, KRTAP19-3, LAPTM5, VTN, PLCH1, NR1H4, SIAH1, FUCA2, PSMD13, TRUB1, PLK2, SMARCA2, INPP1, SOX9, CNOT12, RBX1, MOB1A, HSP90B1, SKA1, OR6N1, RARG, NTRK3, IGFBP3, KIF5B, PAPSS1, TP73, SNX17, HJV, RELA, JADE1, SHOX, LFNG, PLTP, IGF1R, SYT2, UGT1A1, RDX, KIF23, RHOB, SMARCB1, SLC22A3, RACK1, PC, IFNA13, KIF5C, PRDM1, PGAP3, ZBED1, TRIM61, RAP2A, TERB2, MAPK9, MAP3K3, SOX13, STAT1, GUCY1B1, PTGIS, TBX21, IL31RA, GCLC, OTUD4, LRIT3, SMPD2, TLR4, RAD23B, RAN, NUPR1, IL34, SHROOM3, SLC39A1, RET, RNF38, SIGLEC1, IL21, NHERF1, MAPK15, ZFPM1, KLF4, MRPL9, PVR, UFL1, LEPR, SNRPF, KCNMB4, MMRN2, PTPRJ, SOX11, WNK1, TMEM237, NTRK1, TRIL, HCRTR2, IFT20, PLA2G4B, VPS13D, NRIP1, PPP1R1B, ISCA2, PRKCQ, MMP14, KCNA7, ST3GAL1, HKDC1, TAF2, MLH1, LMX1A, SCAMP5, INSR, MYLK2, NUSAP1, TNIK, RNF26, SURF4, JSRP1, MT3, NDUFA5, RPL35A, RIGI, HNRNPC, SLC12A3, OR10AD1, ZFP91, PDK2, PPP1R18, SPRTN, RAPGEF4, SERPINB1, RARA, PJA2, GLI3, SERPINE2, RPS6, SPATA7, RPS27L, PPP3R1, PTHLH, UBQLN2

Column: peerj-13-20467-s006.xlsx-c5_go_v2023_2_Hs_symbols-Unnamed_696
Genes (222): SNX18, PRKCZ, OR6S1, VPS4B, SPTA1, PVRIG, SLC39A10, TNR, PGRMC1, MAPK3, PDLIM5, TCF3, NRXN1, RAB21, MIEF2, PLCH2, ZDHHC1, INTU, NR4A1, MYO18A, SHOX2, RARG, IFNA14, SPIDR, OR10AG1, OAZ1, STK39, UGT2B28, SYT3, MRGPRX2, SPI1, INPP4A, SKA3, PELO, KRTAP19-4, PTGS2, RAC1, PTK2B, ST3GAL2, PTPN6, HRAS, SPATC1L, RECQL5, UGGT1, SVIP, LEPROT, IFT88, LMX1B, MOV10, SRGN, OR1S1, ZNF592, HADHA, NUMB, TET2, NTSR1, IL23A, SERPINB10, IL13, SMPD3, KLHDC3, TAOK1, TRIAP1, RAMP3, NOTCH1, FUOM, SIRPA, PTPRS, SNRPG, MRTFA, KCNN1, TRIM11, RND1, MLIP, HEY2, LRP2, MMP19, JAG1, ZDHHC8, MAPKAP1, SHROOM4, TMEM100, SMARCA4, IGFBP4, ZFYVE28, RAD50, GLIPR2, IGF2, SYF2, TTYH1, RIC1, NOTCH2, UBR2, STAT2, PPP1R8, MYCBP2, TRIM62, PLK3, NKX3-1, PIGS, SQSTM1, RASGRP1, RAD1, HLA-DQB2, KCNRG, SLC75A1, TNK1, KIF5C, SMAD4, WNT11, NME3, ZBTB7B, ZFPM2, TRPM2, HMGB2, RRP1B, SPTBN4, PASD1, SLC22A12, LARS1, NCS1, WASF1, JAGN1, NKX2-5, PDK4, SERPINF1, SCIN, CATSPERQ, OTULIN, OR6N2, PLA2G1B, SYNJ1, MTCH1, PCSK7, RAPGEF2, TSN, RPS28, RHOA, PARK7, INPP5D, PTPN2, HAAO, TMED9, SFRP1, HDAC1, RHOBTB1, PDGFRA, NRP2, HDAC8, PRP4K, KLF5, REL, KCNB1, SRC, LGALS9, PRICKLE1, PIGV, SLC24A1, NR1I2, SARM1, PPP3R1, STYX, PSMD14, NAIP, RMND5B, TBL2, TRAF3, NDUFA6, ISCU, MRPS10, PPBP, SASH3, RAP1A, HLA-DRB1, GRK5, RPS6KA2, IL6, HNRNPD, RFTN2, PLA2G4E, OBSL1, KLHL12, PLXNA2, KIF24, MOB1B, TBC1D10B, RPL36, RAPGEF5, PPP1R42, MAP3K4, SOX12, RDM1, HSP90AA1, PTPRK, RNF39, SOX2, TEK, KIRREL3, PCBD1, PTPDC1, TOM1L1, UBQLN4, NRIP2, MOSPD2, RELB, STAT1, WNT10B, SIX1, SMARCC1, TPP1, TESK1, KCNA2, LNPK, VPS26A, PPP3R2, IL34, KLHL20, PARP9, RNF34, PRUNE1, SIRT1, GEM

Column: peerj-13-20467-s006.xlsx-c5_go_v2023_2_Hs_symbols-Unnamed_697
Genes (216): IL15, HEYL, PTPRU, TOP2B, METRN, PSMD2, KLHL17, PEMT, PPP3R2, RHOBTB2, PPP2CA, KCNS1, MTCP1, WARS1, NSD1, SAV1, TAOK2, MYLIP, SPNS2, PIGT, PLA2G2A, HSPA1A, IFNA16, SOCS1, NLE1, PARP1, PRPS1, PYCARD, NSDHL, SRPX, PRKDC, GET3, MPEG1, TRPM3, SERPINB12, PRELID1, OR6T1, KNG1, PTPN6, MRTFB, GLUL, SYMPK, UBR3, SMARCC2, SPINDOC, LOX, SRF, RAC2, CATSPERH, MRGPRX3, RELA, TESK2, MYO18B, SPTAN1, PTN, HADHB, HSPA12A, RAPGEF6, LAT, PHTF1, SNX19, PCBD2, RHOXF1, PTPRC, NDP, SERPINF2, SKI, GRM4, SLC60A2, STAR, RAN, RAP1GAP, NME4, STAT2, TMEFF2, PSRC1, IGF1, MLX, TPRN, PLXNA3, RGS4, PDE12, SYNM, NR4A2, SCN1B, IGFBP5, NUMBL, SQSTM1, RAB25, HRH4, PML, SIRT2, TNK2, ZMPSTE24, INPP4B, SMARCA4, STK4, NR1I3, TCF7, RAD17, PTPRT, SMPD4, SCARB2, SLC12A2, HABP4, HMGB1, ZDHHC11, RPL36A, MAPK8, MMP2, HMGCS2, LEPROTL1, IL6ST, PAXIP1, SPDYA, STYXL1, KCNK2, OAZ2, ST3GAL3, NPR2, NDUFA7, OCLN, TSNAX, TET3, PPP1R9A, KCNN4, LGR4, SYT4, SIM1, PDPK1, PDX1, ULK1, LNX2, RPS29, RPS6KB1, WNT3, MAPRE3, KRTAP19-5, RIMS1, ZGPAT, WASF2, IGFBP1, IL4, KLHL15, SIRPB1, RND3, FSTL1, MOB2, HLA-DRA, OR1S2, RFPL1, TUBB4A, NOVA2, SHTN1, JAK3, SLC25A27, RNF4, UNC45A, OR10C1, RAD51, UGGT2, KIF25, OXSR1, LRP4, PRKACA, VPS26B, STAT3, ZC3H12A, TRIM15, PIGW, HECA, SLC24A4, TRIM37, JAK2, SIDT2, NKX2-6, KLHL21, KCNB2, REEP3, HNRNPU, NUCKS1, KLF7, SOX13, MPP1, INPPL1, TRAF3IP2, RASSF1, TBC1D10C, PTPN23, RAPGEF3, MRPS11, PLN, IL23R, WNT4, TRIM63, SOX4, MAP3K5, FUT1, TP53, IQCB1, SLC39A11, IVD, NSMCE2, NAT10, TMEM108, KLF6, TBR1, RRP36, HDAC6, RASGRP1, SYK, SMARCB1, PAX6, ZDHHC9, PLAU, OR6P1

Column: peerj-13-20467-s006.xlsx-c5_go_v2023_2_Hs_symbols-Unnamed_698
Genes (223): TNNI3K, REEP4, VPS29, TBCA, N4BP1, MRGPRX4, PVR, NR4A3, PDPN, HSPA1B, TBC1D12, MAP3K6, DRC9, SLC12A6, KRTAP19-6, PRKN, LATS1, HECW2, GNA12, SIM2, LGR5, TRIM64, LPAR1, SPP1, RRP7A, HNRNPD, MOB3A, PIGY, KLHL22, PRKACA, ODAD3, TPD52L1, RRM1, KLHL20, UMOD, OGG1, PCCA, NSRP1, PNLDC1, RANGAP1, WNT3A, NR2C1, RAP2A, RHOBTB3, TRIM25, SCG3, NME5, PTPRD, RAD51AP1, HSPA1L, TMEM102, MSN, PTPN2, PTEN, RBAK, SMARCD1, PRKCE, NDUFA8, LOXL2, RNASEH2A, RERG, MTDH, SIX5, MAP3K7, TGFB1, PIGU, STK40, JARID2, SOX14, SETD3, MPO, UBR4, PRELID2, PLAUR, TCIRG1, TRIM16, KCNS2, SRGN, PSMD3, NLRP2B, NKX2-8, HCFC1, HECW1, ILK, IL15RA, TCF3, RASA1, UNC45B, SLC39A12, OR2A1, NEK7, NTF3, PLSCR3, RPGRIP1L, SLC2A3, HACD1, HSP90AA1, HOMER1, SBDS, RAB29, WASL, IFNA17, SOX9, RACK1, SCN3B, KIF2A, SKP1, PLA2G5, NR1D1, UHRF1, RIMS2, RGS8, MFN2, GFM1, SUFU, PI4K2B, HHEX, STARD13, PTPRC, MAPK8IP3, MLXIPL, ST3GAL4, KANK1, NYAP1, SERPINB3, HSPA12B, TESMIN, SPHK1, RELB, PTPRJ, HLA-DRB1, STAT3, INPP5A, ZFPM1, HMGB2, PER1, MRPS12, PRPS1L1, MYO1A, NPLOC4, SMARCB1, MAPT, WDR54, PTPN11, IL2RA, HSP90B1, PAXX, NAT8, OR6Q1, LRP8, ULK2, KCNQ1, TAOK3, TH, PPP1R9B, STAT4, SIRPG, ZNF609, PDF, SIAH1, LETMD1, ZFAND2B, RFPL2, PDZD7, MGAM, PPP2R1A, IGF2BP1, SNX2, KCNC1, OR10D3, SLC25A33, ZDHHC11B, RPS3, PBRM1, RAD18, SOCS2, TRPM4, SMARCC1, GRN, OAZ3, TRIM39, INS, HMOX1, MMRN2, SIRT3, STARD3, OR6V1, PEG10, NSD2, PRKACB, RAB3A, SPIRE1, WNT5A, TMEM204, KPNA1, KLHL25, TMEM67, RIPK2, PBK, SZT2, IGFBP2, KLF7, SYNDIG1, ZNF16, PLXNA4, TOX, SPTB, IL5, RPL36AL, MSC, POFUT3, KDELR1, PYDC1, RAPGEFL1, P2RX4, SMPDL3A, SYNCRIP, IGFBP6, SRCAP, TRAF5, JMJD6, RASGRP4, RNF40

Column: peerj-13-20467-s006.xlsx-c5_go_v2023_2_Hs_symbols-Unnamed_699
Genes (221): SPIRE2, GFM2, SCRIB, SKIL, TRIM64B, OBSCN, SCAPER, HIC1, SOX15, RETREG1, PTPN22, KLHL41, PRPS2, JTB, OR6S1, RAF1, HELLS, TRPM5, PPP2R5D, PTPRS, MARCHF2, SYNGR1, TGFB2, SIAH2, RANGRF, SOCS3, WDR54, RAP2B, GSDME, ZFYVE27, HLA-DRB3, NEK9, NDUFA9, SLC32A1, HCFC2, PCYT1A, HNF1B, IL6, RASSF2, FUT2, RPL10A, IGF2BP2, TCF7L2, KPTN, UNC119, MAP3K7, TOP1, OR2A12, PELO, MTMR9, SREK1, PTPN13, SPRR2A, MKNK1, IQGAP1, UMODL1, TMEM53, UMOD, RFPL1, HES1, RHOA, PLXNB2, LPAR3, RAD21, PNPLA2, MSX2, TANC2, IFNA2, STRADB, SCN4B, IPO5, PLA2R1, RNF14, TESPA1, PRKCA, SUMO1, MST1R, SLC1A1, NYAP2, TM7SF2, JMY, ZDHHC12, OR6X1, NTN1, SMARCC2, MAPT, RASGEF1A, HSP90AB1, PRELID3A, NME6, RNF41, STARD7, KANK2, HACD2, RSPH1, NSUN2, RNASEH2B, NR2C2, PRKD1, ZNF622, PI4KB, P2RX7, SPN, PSMD6, TBCB, TRIOBP, SLC26A5, NAALADL1, MAP4K2, SMDT1, PRKCB, TUT4, HSPA8, SLAMF1, SPTBN1, MIEN1, PIGV, OPN1LW, MR1, HNRNPU, MRPS14, SIX1, PTPA, LATS2, TMEM11, SIRT4, KCNS3, KLF8, UPF1, ZNF689, KRAS, PWP1, KDELR2, PER2, SERPINB6, TRIM3, LRRC4, ZNF683, KLHL4, SLAIN2, NPY, TBCE, SMPDL3B, RAB3IP, RIMS3, RAD51B, RHOC, RAB8A, HOXC13, TRIP13, ODAM, RPL37, MSGN1, LGALS3, SNX20, KLHL22, MSTN, STARD3NL, INPP5B, KPNA1, PRLR, STAT5B, PML, LOXL3, KRTAP19-7, RPS3A, UBR5, WRN, SPI1, NSMCE3, SFN, NR1H3, SMARCD2, TPX2, NKX3-1, PXDN, NR5A1, KCNC2, HMOX1, PIGZ, PDCD10, KIF2B, TMEM80, MMP12, PTPRJ, WNT7A, TP53, IL16, MYO1B, IGSF11, PEAR1, MOB3B, PCCB, PBX1, ST3GAL5, HSPA13, IMPACT, RFPL3, PLD1, VPS35, SSH1, TEX11, RASAL1, RFTN1, TAF1, MIP, TRAF6, PERP, IL2RG, LHB, RBBP6, HSPA1A, PYDC2, STAT5A, TBC1D13, WNT4, GNA13, PPP2CA, IGFBP4, KCNQ2, SLC39A13

Column: peerj-13-20467-s006.xlsx-c5_go_v2023_2_Hs_symbols-Unnamed_700
Genes (224): OCRL, LHCGR, RNF43, USP10, RFPL4A, MIF, SLC38A1, LRRC4B, TRA2B, IRAK1, SIX4, IL6R, TTI1, NUPR2, MAP4K4, LAMA2, MTOR, ZDHHC13, RALA, JUN, ZMYND8, SMARCD1, NPY5R, TRPM6, RAP2C, RFWD3, RPS4X, HACD3, RIMS4, OBSL1, WWTR1, MAVS, SEC13, HNF4A, SCN5A, PRKCB, MARCHF7, PRNP, GSK3A, PTPN2, TBC1D14, STING1, HIF1A, SFRP1, SIRT6, PRPSAP1, KRTAP19-8, MRPS15, IL32, TUT7, TRIM31, PNPLA1, SPTBN2, MYO1C, RGCC, PNPT1, PIGW, SNX21, PGF, MTNR1A, RPL12, KLHL42, HDAC1, GNAI2, WNT5A, OR10G2, KANK2, SLC27A1, NTN1, PIEZO1, SNAPIN, RHOXF1, RNF6, MAP3K8, SPO11, LRIG2, PTPN6, NOP53, HSPA14, HSPA1A, KRIT1, PUM2, MTDH, SPPL3, ST3GAL6, TRIM64C, MSX1, STAT5B, RSPH6A, NR4A3, SERPINE1, UBR7, IL17A, PPP4R4, KIF2C, RPL37A, KCNT1, NSG1, IFNA21, SLC39A14, MRC1, SND1, MOB3C, IHH, NENF, RHOD, TEX14, QPCT, PDCD10, SPTA1, TNPO1, IGF2BP3, TREH, NKX6-1, PLD3, STYX, NDUFAB1, SIX2, RC3H1, PURA, PIK3C2A, POMGNT1, PDCD4, RAD51C, KDELR3, SUMO3, NAE1, KPNA2, SOCS4, LAX1, HOXA10, SLC19A2, PINK1, KLHL25, WNT7B, GIMAP1, HOXD10, PRKCE, ODF2, RBM20, MNT, PCF11, OR6Y1, TMPRSS6, UPF2, WAC, FUT4, MTA2, SMARCD3, RASGEF1B, IQSEC1, HEPACAM, RAD21L1, INHBA, PRELID3B, TBCC, WNT3A, P2RY12, TMEM147, SOX18, SRP19, KCNQ3, PER1, NTRK1, UNC13A, NR2E1, SPINK5, ZNF675, KLK6, SST, TAOK2, MKNK2, RB1, PPP2CB, PEX7, RAC1, LGALS3BP, TP53RK, TCL1A, USP13, TENT4A, HSPA1B, LPAR3, TAF10, RAF1, TFRC, PCK1, RAET1E, PLAGL2, HSPD1, PSMD7, SYNJ2BP, HLA-DRB4, NME7, SLC11A1, HESX1, INPP5D, OR2A14, KLF9, RRP8, ZNHIT1, KAT5, ZP3, NBAS, SLC16A1, HNF1A, OR6T1, HTR1A, MLC1, TSG101, RNASEH2C, TGFB3, PECAM1, PYDC5, TRAF2, IGFBP6, OPN1MW, SLC2A10, SCGB3A1, RAP1A, PTPRT, TMLHE, REV3L, KCNC3

Column: peerj-13-20467-s006.xlsx-c5_go_v2023_2_Hs_symbols-Unnamed_701
Genes (221): SOCS5, SLC12A2, PLEKHB2, PWP2, SLC39A2, TBC1D15, PAK1, KMT2E, KPNA3, WNT5A, HOXA11, HNRNPA0, PNPLA2, MLLT6, RNF11, KCNQ4, KARS1, OR10G3, SSH1, TRAF4, MARCO, RHOF, RUVBL1, TRIM65, NAGK, RAPGEF1, SEC16A, LGALS9, MYO3A, RAD51D, KIF3A, TEX15, PTPRC, HSPA1A, SLC38A2, OR7A10, KLHL3, NKX6-3, KRTAP2-1, TRIM41, ZPBP2, HACD4, LPIN1, GIMAP2, RAP1GAP, QPCTL, SRP54, MTHFD1, IFNA4, RPL13A, MAP3K9, RAD23A, MCM3AP, RAC3, SYNRG, SIX3, IGFL1, SLC31A1, RAET1G, QRICH2, RBM15, IL17B, STYXL2, SOX2, PDCD6, NSG2, PRG3, OPHN1, SUMO4, USO1, PXDN, STK11IP, UNC13B, SMARCE1, ZDHHC14, LHFPL2, MTOR, STK39, TPK1, SLC18A2, PSEN1, IL6ST, IKBKB, POLDIP2, RASGEF1C, WASHC1, TTI2, SNX22, PIGA, USP14, HOXD13, HLA-DRB5, TGFB1, IKBKE, SLC27A4, PELI1, IRAK2, UHRF1, PROC, STMP1, SPRED1, XCL1, SCNN1B, IL36B, PGR, PRPSAP2, MAPK1, ODF2L, MNX1, KCNC4, RIGI, PIGY, KRAS, PLCB1, MSX2, SNCA, HSPB1, OGDH, HFE, TRABD2A, NR2E3, PRF1, TGFBR1, OR2A2, RFPL4AL1, RNF44, MSRB1, WT1, MRE11, LAMA5, NDUFAF1, SCP2, TAF11, RRP9, HNF4A, RBM4, NUP133, OPN1MW2, TRPM7, RDX, NTRK2, LRRC7, HTR1B, MRPS16, RPH3A, PER2, HDAC10, POMK, PHF14, TNC, RAP1GDS1, PDCL3, SQSTM1, SFRP2, TBCD, SLC12A1, STAT6, SPINT2, STAC3, TMEM14A, SPTBN4, WTIP, WNT7A, SPRTN, SERPINE2, PCGF1, TERT, SMARCD2, NR1D1, USP30, HEPACAM2, NF1, PIK3C2B, HSPA5, INPP5E, HIF3A, KBTBD6, PTPRM, LCK, RPS4Y1, TMX1, PRKD1, NCBP1, NME9, SLAIN1, KDSR, MTNR1B, TOGARAM1, HSPG2, MOSMO, KLHDC3, TST, PTAFR, RNF5, RALB, PCK2, ROCK2, SLC22A14, JUNB, PYHIN1, MLH1, MTPN, OGT, NPM1, RGCC, TCL1B, LRP12, ST6GALNAC3, NRARP, PIWIL1, PPP5C, INPP5F, KRT18, KCNT2, OR6V1, FUT5, IQUB, REXO2, GSK3B, GNRH1, TAOK3

Column: peerj-13-20467-s006.xlsx-c5_go_v2023_2_Hs_symbols-Unnamed_702
Genes (217): SPRED2, IL7, MTHFD1L, PGLYRP2, KRT36, LGI3, INPP5F, PLCE1, SNX10, SRC, TRPM8, NMNAT1, NR2F1, NDUFAF2, PRKD2, MYO5A, HAGH, PHIP, OR2A25, LRRK2, RHOG, OLIG2, GIMAP4, TNFAIP6, PSKH1, PTPRS, PCGF2, RASGRF1, SIX4, IL17D, HIRA, OPRPN, USP17L24, KPNA4, TBCE, RAD54B, XBP1, WDR24, TEX14, PNPLA3, NXN, SPN, RNF5, SYTL1, IRAK3, HERC5, POMT2, SPTBN5, HTR2A, MUSK, PDCD6IP, ISL1, TBC1D16, KCND1, PTX3, MST1R, LCP2, JUND, SERPINF2, PIGZ, SMARCD3, PDE4D, NSD2, TGFBR2, RFTN1, SCT, PRKAA1, IGFL2, SLC38A7, NGF, PDHA1, MTA1, LHX1, MLST8, TEX19, NLRC5, SLC15A2, FUT6, SOCS6, OPN1MW3, TRIB1, OR6X1, STK16, UNC13C, HSPA6, SMC5, LRP2, SYK, SLC39A12, HTN1, MTSS2, RPS4Y2, OMA1, THBS1, TMX2, MTUS1, NTRK3, SLC22A16, UPB1, STMP1, SLAIN2, KNCN, TRIM68, MPDZ, IL4, LAMB2, STOML2, NR1D2, SEC16B, SLC1A4, PSEN1, SSH2, KCNU1, TAF12, IKBKE, RPH3AL, RAET1L, IFNA5, KBTBD7, PIGB, NSMCE3, SYMPK, HOXA13, SRPK1, RAD23B, ZDHHC15, RXFP2, MMGT1, TBC1D20, SOX3, MAP4K1, WNT9A, RPL38, PAK2, PRC1, HSPA1B, RNF14, GSKIP, PTGES2, SLC12A2, HNRNPD, SLC39A3, RAB11FIP2, PIK3C2G, STOM, OLFM1, RBM4B, KLHL40, SPRY2, TRIM5, MRNIP, KIF13A, RORA, PIWIL2, XDH, RANGRF, PYCARD, KCNQ5, RBM47, PLEKHF1, HDAC11, KMT2E, STAU1, LACRT, RAP2A, SLC2A1, HLA-E, OR10G4, PSEN2, TTK, SNX24, PROK2, HGF, PHACTR4, NCK1, TOGARAM2, POLR2G, RGS14, MARK2, RAB11A, INPP5J, RNF6, TDG, USP44, TRAF6, HP1BP3, RECK, RAB6A, NAGLU, KRTAP2-3, REXO4, MORC1, MRPS17, RAPGEF3, PERP, TRAPPC9, PRNP, SDCBP, GOLPH3, TTC8, TMEM170A, KCNQ3, MAPK13, OR7A17, LRG1, ST6GALNAC4, RAPGEF2, XKR4, NPM2, RRS1, KIF3B, RIOK3, USP2, SFRP4, IKBKG, MDFIC, RPL18

Column: peerj-13-20467-s006.xlsx-c5_go_v2023_2_Hs_symbols-Unnamed_703
Genes (220): OR10G6, RASGEF1B, SPSB4, TNFRSF1B, WWTR1, MTA2, HSPA1L, PHF10, GSN, SLIT2, HAND2, MUC7, SCYL2, PRSS8, SMC6, LRP2, SOD1, IL9, TBC1D24, SNX25, LILRB1, PPARA, THEMIS, PID1, KRTAP2-4, PTK2B, SUOX, LRRTM1, RSL1D1, PIGC, PXK, TOMM20, IGFL3, HES1, SUB1, HSPA8, LHX8, MRPS18A, NPC1, SPOCK1, OR2A4, STAU2, SMARCE1, SERPING1, ST6GALNAC5, PIK3C2A, PRKX, KLHL42, KPNA5, SEC61A1, XPO5, GIMAP5, UPF1, RPL19, SOCS7, TFAP4, PDE2A, RIPK2, XDH, SPRTN, RHOH, XPA, STS, MAPK14, TCHP, PICALM, NUMA1, TREM2, NDUFAF3, MORC2, RBSN, RNF144A, HHEX, HOMER1, SOX30, TUBB, MYADM, MST1, TXLNG, RIPK1, PYDC1, SLC39A4, LAMP1, WDR41, PCGF3, OLFM3, HTN3, NPPC, MUL1, PRICKLE4, NCK2, PDGFA, PDHA2, KNSTRN, IKBKG, SYNGAP1, USP32, FUT7, TAF3, PNPLA4, SSH3, TRPV1, NSMF, KHDC3L, MYOT, RALA, KCNV1, INPP5J, MLYCD, RAPGEF2, IFNA6, VAT1, SLC3A2, TELO2, MDM2, HPCA, HJURP, SLC16A1, MMP9, SLC25A31, MAS1, PIWIL3, HTR2B, RASGRF2, POTEE, RAB11FIP3, SLC2A4, NHERF1, SYTL2, TRNP1, TRIM69, HOXA5, NTRK1, ZDHHC16, SLC12A3, RORB, MYO6, KCND2, OPN1SW, IL17F, SRPK2, IRAK4, XKR5, MAVS, SRF, IL4I1, RAP1A, OLIG3, MAP4K2, RPS5, KCTD10, TRIB2, RBPJ, RAD54L, PLEKHF2, PTPN6, INSM1, RPL39, THBS2, PHB2, RAB1A, RAB29, RAG2, SH3GL3, USP20, KIF4A, LAMP3, HDAC2, HPF1, RHOA, LDB1, RAD50, PAK3, SLF1, RNF7, KRT84, PROP1, PRKAA2, NLRP3, OCRL, SIX5, NR2F2, SLC39A12, TBC1D17, KCNS1, SUCNR1, OR6Y1, ISL2, RIGI, RACK1, MPP2, HLA-F, TGFBR1, KMT5A, SRC, RARA, REXO5, OTUB1, MTHFR, NCCRP1, OOEP, PSKH2, NR1H2, RSAD2, TMX3, RNF6, JUP, HTR2C, SELENOM, TMEM175, LRP4, RAPGEF4, RELN, TRIM56, PLCG2, PIK3C3, KLHL14, GP1BA, IL10, SAFB2
